Paper: PMC8252845 (part 55 of 57)
Gene lists read by software from the paper's tables and supplementary files (Rummagene). Names were converted to human gene symbols, whatever the organism studied; row order is not kept.

Column: mmc5.xlsx-TotalGO-Unnamed_1098
Caption: Multimedia component 5
Genes (21): JAK2, ACVR1B, TBC1D2, SPRY1, PAK4, TNK2, SEMA4D, LDHA, UHRF1, FOXO4, KLF6, IKBKB, TET1, KDM3A, RAB27A, PODXL, NR1H3, GRB2, POMC, CCNF, ETV1

Column: mmc5.xlsx-TotalGO-Unnamed_1099
Caption: Multimedia component 5
Genes (21): TET2, POR, BAP1, DEK, SH3GL2, ZFP36, RBL1, GPNMB, MYC, HSPA8, ATG9A, RAN, ZFPM2, NR4A3, SOX6, GDF5, CPEB1, ESR1, ETS1, LSP1, PRKCZ

Column: mmc5.xlsx-TotalGO-Unnamed_1100
Caption: Multimedia component 5
Genes (22): PTK2B, STIM1, PBX1, C1QTNF9, RAB14, BNIP3L, NEFL, KDM2A, CYBB, HPSE, FHIT, ZNF83, CPEB3, MARF1, NR1H4, KCMF1, NCAM1, CASR, DAPK3, ALOX5, SDCBP2, PRKAR1A

Column: mmc5.xlsx-TotalGO-Unnamed_1101
Caption: Multimedia component 5
Genes (22): DAXX, CYP19A1, TNK2, TET3, MAGEA3, MARCKS, RELA, ZNRF3, IRF7, TFAM, ITCH, NEFL, PDCD10, TLR7, TGIF2, VLDLR, TMED7, RAB23, RAD50, EMSY, IFI27, MAP3K12

Column: mmc5.xlsx-TotalGO-Unnamed_1102
Caption: Multimedia component 5
Genes (22): MAP3K9, RPL11, SLC33A1, BMP2, SP7, CSNK1A1, BCL6, CXCR4, GPNMB, MYCBP, FURIN, ANP32A, IGF2BP2, POLD1, DKK1, SERPINB9, CCL5, EPHA5, CASP8AP2, CREBZF, MGST2, PKIA

Column: mmc5.xlsx-TotalGO-Unnamed_1103
Caption: Multimedia component 5
Genes (22): BTK, NR1H3, ADAMTS9, PSIP1, FLI1, MCM8, TLR4, AKT1, SLC34A2, MAP3K14, HRAS, CPEB2, HNF4G, TBC1D14, BMPR2, ACSL1, MED13, ABCB1, LCORL, BMAL1, TDG, SLC6A6

Column: mmc5.xlsx-TotalGO-Unnamed_1104
Caption: Multimedia component 5
Genes (22): PRKG1, C1QTNF9, LDLR, TRAF6, CPEB1, DVL1, OTUB1, CDKN2A, KLF4, CARHSP1, YAP1, ICOSLG, PTPN9, PIAS3, MCM3, NKX3-1, TRIM32, KLHL5, CEP83, RAB1A, FSCN1, NLK

Column: mmc5.xlsx-TotalGO-Unnamed_1105
Caption: Multimedia component 5
Genes (21): MTPN, AR, GATM, IFI27, HDAC9, CASP8AP2, SPDEF, FOXC1, TAB3, KMT5A, CREB1, ARHGAP5, ZEB2, CD24, NAV3, BRCA1, UHRF1, H2AX, ATG12, VLDLR, FKBP5

Column: mmc5.xlsx-TotalGO-Unnamed_1106
Caption: Multimedia component 5
Genes (22): MAP2K7, SOCS2, CUL5, FBXO11, AGTR1, FURIN, LATS2, POLE3, HSPG2, SRCIN1, NR0B1, CUL2, SOD3, TRAF3, SERPINH1, THRB, FYRD1, CHEK1, NFIB, MYC, GREM1, INPP4B

Column: mmc5.xlsx-TotalGO-Unnamed_1107
Caption: Multimedia component 5
Genes (22): LIN28A, VEGFA, CDC27, FOXP1, EIF4E, TCF12, CDKN1A, BTK, IFITM5, IRF4, SLC7A6, NRF1, APOA5, ABCA1, ADAM9, TNFAIP3, PCNA, IGF2BP2, NCAM1, ILK, BCL2, VEZT

Column: mmc5.xlsx-TotalGO-Unnamed_1108
Caption: Multimedia component 5
Genes (22): RXRA, DICER1, NLN, MUC1, YAP1, ICOSLG, NR4A3, COL5A2, ING4, ESRRA, GATA3, LCORL, BCL2L11, NPNT, SMAD1, RAD51, TCF4, DET1, PDLIM5, SLC31A1, LDHA, FGFR2

Column: mmc5.xlsx-TotalGO-Unnamed_1109
Caption: Multimedia component 5
Genes (22): TGFBR1, PICALM, RAN, TCL1A, CHD9, CLTC, POR, SERPINB5, CDK3, FKBP1B, IDH1, MAGEA6, CD24, EDN1, ZNF611, MAGEA2, FSCN1, SNAI2, MRPS27, FOXO4, PCGF2, FGFRL1

Column: mmc5.xlsx-TotalGO-Unnamed_1110
Caption: Multimedia component 5
Genes (21): CPEB3, HMGA2, GDF5, EPHA5, NFAT5, SFRP4, RASSF2, PBX2, SOD2, CASR, IRF9, GSTP1, IRF2, DDR1, ARHGAP5, SRCIN1, CDX2, BCAR1, TRIM71, NCOA1, UHRF1

Column: mmc5.xlsx-TotalGO-Unnamed_1111
Caption: Multimedia component 5
Genes (21): LATS2, ELAVL1, FBXO8, RBAK, HLA-G, NR1H4, ALK, ALOX5, NEFL, HIF1A, ROBO1, ABL2, MYC, IGFBP3, FOXE1, JAK3, DYRK1A, PHLPP2, SLC6A6, NEDD9, FOXP1

Column: mmc5.xlsx-TotalGO-Unnamed_1112
Caption: Multimedia component 5
Genes (21): VEGFC, MTTP, IGF2, RCAN1, MCM3, KSR1, MAP3K12, DAXX, MUC1, PPARA, RBFOX2, RAD51, FOXO1, DRD1, XPA, YES1, CCNF, MGST2, NOVA1, LOXL2, BAG1

Column: mmc5.xlsx-TotalGO-Unnamed_1113
Caption: Multimedia component 5
Genes (20): DEK, MYO10, MAP3K14, CTNND1, WWC1, SDC1, IL6, TSPYL2, RPL11, MAGEA2, CYLD, CROT, TFAP2A, RYR3, TXNIP, MAP3K9, PTTG1, AQP4, ITCH, PSMD9

Column: mmc5.xlsx-TotalGO-Unnamed_1114
Caption: Multimedia component 5
Genes (20): HELLS, POSTN, SOCS2, BMPR2, CDKN1C, CSNK1A1, OTUD7B, PTPRD, PTPN9, WWP1, SLC16A1, PTK2B, EPHA5, AIFM3, PADI2, AKT1, TRAPPC2, TRIM71, FANCA, PHF14

Column: mmc5.xlsx-TotalGO-Unnamed_1115
Caption: Multimedia component 5
Genes (20): PDGFC, FOXO3, BDNF, PDHA1, PKP4, KLF4, RBBP8, BAMBI, ALK, RNF43, PIK3R1, TNFAIP3, CDC7, IRF7, PROS1, E2F6, FURIN, SOCS2, PTHLH, ZEB2

Column: mmc5.xlsx-TotalGO-Unnamed_1116
Caption: Multimedia component 5
Genes (20): ST3GAL1, MYCBP, IKBKE, CDK8, SDHD, ROCK1, ACSL1, LOXL2, TRAF3, AR, SMAD5, DNAJB11, MYADM, MT1M, FGFR1, GPC3, TBC1D2, TNFAIP3, BTK, TF

Column: mmc5.xlsx-TotalGO-Unnamed_1117
Caption: Multimedia component 5
Genes (20): HSPG2, SPRY1, BRCA2, MCC, DEFB4B, NAIP, TBXA2R, RUNX3, IARS1, LZTS1, DACT3, MED13, ACVR1B, CPEB3, CIAPIN1, FOXP1, RYR3, SLC7A6, TMEM64, IER2

Column: mmc5.xlsx-TotalGO-Unnamed_1118
Caption: Multimedia component 5
Genes (20): CEMIP, NR4A3, DACT3, MTAP, PTBP3, SAPCD2, ABCA1, NEFL, ERCC2, MAPK9, HSD17B1, INPP4B, HSPA1B, BACH1, MUC1, DET1, CEP83, TET2, CD274, UBR5

Column: mmc5.xlsx-TotalGO-Unnamed_1119
Caption: Multimedia component 5
Genes (18): ERCC2, SMAD1, MGST2, PCGF2, TICAM2, MAGEA2, LRRFIP1, RND3, CHD9, ARFIP1, JAK2, NAV3, KDM3A, BRD7, CCNE2, SIRPA, COL5A2, DAPK3

Column: mmc5.xlsx-TotalGO-Unnamed_1120
Caption: Multimedia component 5
Genes (19): SH3GL2, NFAT5, DMTF1, LRRFIP1, MECP2, ERBIN, MYBL1, TGFBR1, CPEB3, ZNRF3, ATG9A, MAP3K14, EIF4G1, PAK4, AKT2, LSP1, MAP2K7, SYK, CDC42

Column: mmc5.xlsx-TotalGO-Unnamed_1121
Caption: Multimedia component 5
Genes (19): SLC2A1, PBX2, BCL2, BNIP3L, ZFP36, PHLPP2, KCMF1, ING1, PRKCD, SP7, PAX3, ATG16L1, SDCBP2, HDAC2, IFI27, MAP3K14, CXCL2, BRMS1, MACC1

Column: mmc5.xlsx-TotalGO-Unnamed_1122
Caption: Multimedia component 5
Genes (19): SECISBP2, PBRM1, TSPAN14, AKT2, TLR7, IFI27, YES1, IKBKB, TNK2, TGFBI, TCF4, SETD2, NEDD4L, FURIN, ZNF83, XRCC5, CPEB2, FOXE1, DDR1

Column: mmc5.xlsx-TotalGO-Unnamed_1123
Caption: Multimedia component 5
Genes (19): PAX3, FURIN, CCL5, FGFRL1, COL4A1, GPNMB, DHFR, OTUB1, XPA, ABL2, ZNF493, TXNIP, BTK, MEPE, TET3, MORC3, DNAJA4, SERPINB9, HSPA8

Column: mmc5.xlsx-TotalGO-Unnamed_1124
Caption: Multimedia component 5
Genes (19): CXCR4, WWC1, TSPYL2, NCOR2, GIT1, KDM2A, FKBP5, SMN1, SLC34A2, IRS2, PPM1K, ICOSLG, GPS1, OTUD7B, GSTP1, NTF3, BTK, BAP1, XRCC5

Column: mmc5.xlsx-TotalGO-Unnamed_1125
Caption: Multimedia component 5
Genes (18): SPIN1, C1QTNF9, CIT, CD24, HOXB3, SLC11A2, CUL2, WWP1, TBC1D14, PSIP1, ELOVL1, PADI2, POMC, RNF43, ZNF493, EMSY, E2F5, DYRK1A

Column: mmc5.xlsx-TotalGO-Unnamed_1126
Caption: Multimedia component 5
Genes (19): SRCIN1, VLDLR, PIK3R1, RDX, NKX3-1, FOXP1, CREBZF, CD44, IKBKE, NR1H3, GRB2, TNFSF13B, BAMBI, FLOT2, APOA5, KSR1, OSBPL6, REPIN1, RAB1A

Column: mmc5.xlsx-TotalGO-Unnamed_1127
Caption: Multimedia component 5
Genes (19): FLI1, MASTL, ETS1, FOXC1, TNF, MUC1, CIT, CTNND1, ZFPM2, IGF2BP2, LDHA, CPEB1, IER2, FHIT, PSAP, FOXP1, NAIP, SDHD, CREB1

Column: mmc5.xlsx-TotalGO-Unnamed_1128
Caption: Multimedia component 5
Genes (18): NFIB, TRAF6, LCORL, HPSE, IARS1, HSD17B1, CCN1, HNRNPA3, MUC1, RAB23, SMARCD1, CHEK1, AIFM3, PRKAR1A, ANAPC16, UBR5, RAN, ID1

Column: mmc5.xlsx-TotalGO-Unnamed_1129
Caption: Multimedia component 5
Genes (17): RBBP8, HDAC2, H2AX, NR1H4, HSPA1B, GRB2, HMGA1, IRF4, RELA, FSCN1, SPP1, PDCD10, MAGEA2, FOXP3, CASP8AP2, NAA10, TCF12

Column: mmc5.xlsx-TotalGO-Unnamed_1130
Caption: Multimedia component 5
Genes (17): CDK1, ANP32A, ETS1, MAP3K12, PAK4, RHOA, NLN, IKBKB, PTMS, SERPINH1, SLC33A1, IDH1, HNRNPK, ROCK1, ARHGAP5, RND3, BCL6

Column: mmc5.xlsx-TotalGO-Unnamed_1131
Caption: Multimedia component 5
Genes (17): SYK, HSPA8, SOCS4, JAK3, RUNX3, FLOT1, GNA13, ZFP36, TDG, FKBP1B, PRKAR1A, MAP3K9, YAP1, BMAL1, ADAMTS9, CDC27, LATS2

Column: mmc5.xlsx-TotalGO-Unnamed_1132
Caption: Multimedia component 5
Genes (17): IFITM5, HECTD2, PDCD10, IGF2, IL32, CDKN2A, PIAS3, AKT1, ZNF83, NLK, CLTC, LGALS9, ING1, CDX2, BACH1, UBQLN1, DICER1

Column: mmc5.xlsx-TotalGO-Unnamed_1133
Caption: Multimedia component 5
Genes (17): RAD51, LDLR, MTPN, MAPK8, KMT5A, TLE4, SHC1, KDM2A, UHRF1, IGFBP3, ZNF611, SECISBP2, TDG, CCL5, SIRPA, BRCA1, TRAPPC2

Column: mmc5.xlsx-TotalGO-Unnamed_1134
Caption: Multimedia component 5
Genes (17): CUL5, COL4A1, ONECUT2, TIA1, CDC42, EMSY, TRPS1, HMGA2, PPM1K, FBXO11, CDC7, ZEB2, MTHFR, PIAS3, MYC, RCAN1, SERPINB5

Column: mmc5.xlsx-TotalGO-Unnamed_1135
Caption: Multimedia component 5
Genes (17): TRAF3, HIF1A, CXCL12, MYD88, ELOVL1, AQP4, RNF183, MTPN, IRS2, NCAM1, SDC1, MACC1, CREBZF, NRF1, FGFR1, CDKN1A, BMI1

Column: mmc5.xlsx-TotalGO-Unnamed_1136
Caption: Multimedia component 5
Genes (17): ERN1, BMP7, RXRA, TRAF6, KLK6, ESRRA, CUL5, NOVA1, NR1H3, NEDD4L, ITCH, BCL2L11, E2F6, TRIM71, SPIN1, SLC7A6, TBXA2R

Column: mmc5.xlsx-TotalGO-Unnamed_1137
Caption: Multimedia component 5
Genes (17): DET1, PSMD9, WEE1, H2AX, NRF1, EPHA5, CDK8, ALK, MAPK9, PICALM, ZNF248, TCL1A, MORC3, CPEB1, TNFSF13B, KLF6, ANXA1

Column: mmc5.xlsx-TotalGO-Unnamed_1138
Caption: Multimedia component 5
Genes (17): BRAP, POR, CHD9, MASTL, GLI3, NCOA1, IRF2, SLC16A1, LZTS1, SLC6A6, SERPINH1, LOXL2, ARFIP1, CEMIP2, ANAPC16, CCR6, BCL2L11

Column: mmc5.xlsx-TotalGO-Unnamed_1139
Caption: Multimedia component 5
Genes (17): DICER1, CASP8AP2, NABP1, RYR3, YWHAZ, CASR, CD274, MCM3, ELAVL1, PTHLH, NCOR2, NFAT5, FBXO8, MECP2, GPC5, PICALM, ID1

Column: mmc5.xlsx-TotalGO-Unnamed_1140
Caption: Multimedia component 5
Genes (16): POMC, SMARCA4, FANCA, PHLPP2, FZD3, PPARA, DRD1, BAG1, ITGB1, IRF2, KDM2B, FOXP3, SMAD5, JAK2, PTMS, PAX6

Column: mmc5.xlsx-TotalGO-Unnamed_1141
Caption: Multimedia component 5
Genes (17): TFAM, YES1, ZNFX1, LSP1, HMGA2, RDX, FBXO8, PTTG1, HNRNPK, SOCS2, BRMS1, SLITRK1, ILF3, KIF26B, ACVR1B, YAP1, PKP4

Column: mmc5.xlsx-TotalGO-Unnamed_1142
Caption: Multimedia component 5
Genes (17): ZFPM2, MYADM, SPRY2, TSPAN14, CLTC, TNFAIP3, HIF1A, MYO10, TXNIP, SDCBP2, DOCK4, HELLS, IL6, TET2, DRD1, JMY, FLOT1

Column: mmc5.xlsx-TotalGO-Unnamed_1143
Caption: Multimedia component 5
Genes (17): FAF1, BBC3, CTNNBIP1, PTTG1, DAPK3, PHF14, UBQLN1, UHRF1, DHFR, TNK2, OTUD7B, HPSE, NR4A3, GRM4, PROS1, DACT3, CSNK1A1

Column: mmc5.xlsx-TotalGO-Unnamed_1144
Caption: Multimedia component 5
Genes (17): GPC3, ZNRF3, RAB27A, MYC, FXN, RNF43, SLC16A1, PPP1R10, ESR1, PCGF2, GPNMB, NFYC, HELLS, PDGFC, ERCC2, RELA, FOXO3

Column: mmc5.xlsx-TotalGO-Unnamed_1145
Caption: Multimedia component 5
Genes (17): SLC34A2, LRRFIP1, NCAM1, IKBKE, CPEB3, BCL6, TF, PTHLH, TAX1BP1, INPP5D, ACSL1, NTF3, CIAPIN1, SP7, PIK3CD, PROS1, TLE4

Column: mmc5.xlsx-TotalGO-Unnamed_1146
Caption: Multimedia component 5
Genes (17): DEFB4B, DAPK1, IER2, BMAL1, AKT2, CPEB2, SOX6, CIAPIN1, PBX1, ITCH, SMAD5, ZNF28, CEMIP, VLDLR, MTHFR, NEFL, KLF12

Column: mmc5.xlsx-TotalGO-Unnamed_1147
Caption: Multimedia component 5
Genes (17): NLK, ACVR1B, MARF1, PAX3, CEMIP, HIF3A, SOD3, BMI1, BRD7, MCC, TMED7, HSD17B1, ATG12, EPHA5, OTUB1, E2F5, MGST2

Column: mmc5.xlsx-TotalGO-Unnamed_1148
Caption: Multimedia component 5
Genes (16): SLC6A6, KMT5A, POLD1, CYP19A1, PLCXD3, MAP3K14, KLK6, COX18, DMTF1, BRD7, SCO2, SOX5, SAPCD2, IGF2BP2, XRCC5, TET2

Column: mmc5.xlsx-TotalGO-Unnamed_1149
Caption: Multimedia component 5
Genes (17): HRAS, SMAD1, DMTF1, CD44, MCM3, ANXA1, KDM3A, DAPK3, ZNF493, FBXO11, PKIA, FKBP5, PRKCD, PTPN9, PAK4, LCORL, RECK

Column: mmc5.xlsx-TotalGO-Unnamed_1150
Caption: Multimedia component 5
Genes (16): GPS1, ATG9A, TRIM32, PBRM1, CUL2, FSCN1, HNF4G, ACTR2, CEMIP2, ZFP36, CDKN1A, ZNRF3, ERBIN, PRKCD, TNF, FURIN

Column: mmc5.xlsx-TotalGO-Unnamed_1151
Caption: Multimedia component 5
Genes (17): ESRRA, IMPA1, ZNF83, GPC5, KCMF1, PBRM1, CIT, DKK3, SOCS2, DNAJA4, APOA5, ARHGAP5, BTK, CCN1, MRPS27, TP73, CPEB2

Column: mmc5.xlsx-TotalGO-Unnamed_1152
Caption: Multimedia component 5
Genes (17): CCL5, SETD2, TCL1A, GRB2, CARHSP1, TNFAIP3, LATS2, LDHA, MTTP, DNAJA4, OTUB1, SATB1, KDM2B, FOXP1, HDAC9, SKI, GIT1

Column: mmc5.xlsx-TotalGO-Unnamed_1153
Caption: Multimedia component 5
Genes (17): MUC1, SLITRK1, RAN, PODXL, CISH, WWC1, FKBP5, THRB, GIT1, TET3, NCOA1, PPM1K, SLC11A2, NR4A3, RAD51, HMGA1, ETS1

Column: mmc5.xlsx-TotalGO-Unnamed_1154
Caption: Multimedia component 5
Genes (17): ILK, MAGEA2, SLC11A2, VEZT, PCGF2, PRKCZ, ELAVL1, ELOVL1, WWP1, PRKAR1A, FLOT2, SERPINB5, CXCR4, CUL2, RHOA, SPRY2, SOD2

Column: mmc5.xlsx-TotalGO-Unnamed_1155
Caption: Multimedia component 5
Genes (16): CCL7, PDCD10, PSAP, GNA13, FGFR2, APOA5, MAMDC2, NR1H4, CPEB3, NR1H3, TBC1D14, PIK3R1, MSLN, PPARA, FLOT2, ING4

Column: mmc5.xlsx-TotalGO-Unnamed_1156
Caption: Multimedia component 5
Genes (16): CYBB, SATB2, ST3GAL1, AQP4, SNAI2, LDHA, NEFL, SLC33A1, CPEB1, STMN1, PSAP, RAB1A, SMARCD1, CTNNBIP1, MAP3K12, KIF26B

Column: mmc5.xlsx-TotalGO-Unnamed_1157
Caption: Multimedia component 5
Genes (16): CDK3, SHC1, ANAPC16, IL6, VIM, CREB1, MGST2, SPP1, IRF9, RAD50, FXN, VSIR, NAIP, TRIM71, TDG, MAP3K9

Column: mmc5.xlsx-TotalGO-Unnamed_1158
Caption: Multimedia component 5
Genes (16): SMARCD1, SFRP4, ALK, CHEK1, PIAS3, PHF14, UBR5, MAP3K14, CDK1, PIK3CD, CASP8AP2, TIA1, RBAK, BMP2, AKT1, RAN

Column: mmc5.xlsx-TotalGO-Unnamed_1159
Caption: Multimedia component 5
Genes (16): CCNE2, LDLR, LOXL2, KLF12, MYD88, CARD11, TCF12, PTPN9, PTMS, SOCS4, MTPN, HLA-G, SOD2, FOXO3, MCM8, SPP1

Column: mmc5.xlsx-TotalGO-Unnamed_1160
Caption: Multimedia component 5
Genes (16): NPNT, NR1H4, LGALS9, ZEB2, RBFOX2, TF, CUL5, FURIN, DVL1, CDK1, ERN1, HIF3A, RYR3, YAP1, MYBL1, CCNF

Column: mmc5.xlsx-TotalGO-Unnamed_1161
Caption: Multimedia component 5
Genes (16): MFAP4, MICA, IDH1, PLCXD3, TRAF3, ITIH5, HDAC2, BTK, LGALS9, FANCA, APAF1, TAB3, NRF1, WEE1, CLTC, DAPK1

Column: mmc5.xlsx-TotalGO-Unnamed_1162
Caption: Multimedia component 5
Genes (15): BRAP, PCDH9, BCAR1, IKBKB, MCC, BCL2L11, MAPK8, NR0B1, MAP3K12, UHRF1, DEK, PKP4, FOXP1, CROT, SLC7A6

Column: mmc5.xlsx-TotalGO-Unnamed_1163
Caption: Multimedia component 5
Genes (15): HSPA8, TRPS1, PICALM, RECK, MUC1, DET1, PCNA, JAK3, MYC, DNM1L, MYADM, CD151, CDKN1C, SAPCD2, NABP1

Column: mmc5.xlsx-TotalGO-Unnamed_1164
Caption: Multimedia component 5
Genes (15): KDM3A, IRF2, CHD9, NCAM1, PTK2B, IGF2, DACT3, ACTR2, PAX6, CKAP5, MAP3K9, MAGEA2, BDNF, CXCL12, LGR4

Column: mmc5.xlsx-TotalGO-Unnamed_1165
Caption: Multimedia component 5
Genes (15): ITCH, FBXO8, GATA3, DNAJB11, NDRG2, KDM2A, ATG9A, NFAT5, TP73, ERCC2, MPRIP, IRF7, CYLD, BMP7, ILF3

Column: mmc5.xlsx-TotalGO-Unnamed_1166
Caption: Multimedia component 5
Genes (15): TRAPPC2, EDN1, DOCK4, ZNF248, KCMF1, SKI, AKT1, PHLPP2, EMSY, BMP7, TMEM64, EPHA5, DRD1, MYCBP, LRRFIP1

Column: mmc5.xlsx-TotalGO-Unnamed_1167
Caption: Multimedia component 5
Genes (15): SLC6A6, TICAM2, PODXL, MED13, PTTG1, GLI3, CDC7, CREBZF, VGLL4, ZNF248, RASSF2, ITGB3, ATG16L1, YES1, SETD2

Column: mmc5.xlsx-TotalGO-Unnamed_1168
Caption: Multimedia component 5
Genes (15): NAV3, TET3, GLI3, LDLR, YWHAZ, FLI1, EIF4G1, BBC3, PRKCZ, AKT2, HELLS, TXNIP, MCM3, NEDD9, FGFR1

Column: mmc5.xlsx-TotalGO-Unnamed_1169
Caption: Multimedia component 5
Genes (14): CXCR4, TBXA2R, SLC2A1, TRAF3, SOCS6, ETV1, ITGB1, FOXO1, YWHAZ, OTUD7B, PROS1, PAX3, CCL7, TRAF6

Column: mmc5.xlsx-TotalGO-Unnamed_1170
Caption: Multimedia component 5
Genes (15): GPC3, ESR1, TGFBI, CYBB, MAPK9, TBC1D14, H2AX, ITGB1, ZNFX1, XRCC5, TFAP2A, SOCS2, MAP2K7, RNF43, NFAT5

Column: mmc5.xlsx-TotalGO-Unnamed_1171
Caption: Multimedia component 5
Genes (15): PHLPP2, RAB1A, IKBKE, MEPE, LDHB, CIAPIN1, JMY, PBX1, BCL2, RAD50, ARFIP1, POSTN, ZNF493, TNFAIP3, SERPINH1

Column: mmc5.xlsx-TotalGO-Unnamed_1172
Caption: Multimedia component 5
Genes (15): CREB1, FAF1, BMP2, GPS1, ZNFX1, ACTG1, NR4A3, BAP1, CDC27, TCF4, MECP2, TMED7, IER2, PDHA1, CEMIP

Column: mmc5.xlsx-TotalGO-Unnamed_1173
Caption: Multimedia component 5
Genes (15): CHEK1, POLD1, FHIT, FGFRL1, BRD7, MT1M, HSD17B1, RAB27A, PCGF2, JMY, MCM8, CCNJ, OSBPL6, SRGAP2, SMARCA4

Column: mmc5.xlsx-TotalGO-Unnamed_1174
Caption: Multimedia component 5
Genes (14): CPEB3, BRMS1, RASSF5, GSTP1, TAX1BP1, DICER1, CIT, DVL1, BRCA2, HRAS, FAF1, RAB23, DMTF1, TCF12

Column: mmc5.xlsx-TotalGO-Unnamed_1175
Caption: Multimedia component 5
Genes (15): TSPAN14, RAB27A, TAB3, ZNF611, PRKCD, MTAP, YES1, TNFSF11, PAK4, NEFL, NAA10, NPNT, HNRNPA3, TRIM32, SOX6

Column: mmc5.xlsx-TotalGO-Unnamed_1176
Caption: Multimedia component 5
Genes (15): MARF1, MGST2, IFNB1, ANP32A, IDH1, TXNIP, GRB2, PBRM1, HMGA2, NR0B1, TAX1BP1, ZFP36, DHFR, GRB10, HDAC9

Column: mmc5.xlsx-TotalGO-Unnamed_1177
Caption: Multimedia component 5
Genes (14): MAP3K14, PCNA, FYRD1, HIF1A, CYP19A1, ZNF83, SLC39A8, ETS1, NFYC, BCAR1, OTUD7B, ADAMTS9, SOX6, DYRK1A

Column: mmc5.xlsx-TotalGO-Unnamed_1178
Caption: Multimedia component 5
Genes (15): LGR4, MARF1, VEZT, NOVA1, CDKN2A, CCL5, PKIA, SH3GL2, KSR1, PTPN9, NTF3, JAK3, PRKAR1A, RNF43, DNAJA4

Column: mmc5.xlsx-TotalGO-Unnamed_1179
Caption: Multimedia component 5
Genes (15): ZNF28, GATA3, ABCB9, FGFR2, FURIN, CYP19A1, CTNND1, BNIP3L, IGF2, PDCD10, GIT1, PPM1K, IKBKE, HNF4G, BRCA1

Column: mmc5.xlsx-TotalGO-Unnamed_1180
Caption: Multimedia component 5
Genes (15): PKIA, EDN1, MAP3K1, SLC11A2, PSMD9, TNFRSF11A, DKK3, ELOVL1, RNF183, BTK, SLC33A1, TLR7, E2F5, CYLD, CDK3

Column: mmc5.xlsx-TotalGO-Unnamed_1181
Caption: Multimedia component 5
Genes (15): IER2, SOX5, NR1H3, RBBP8, CARHSP1, TDG, GCSAM, SERPINB9, TRAPPC2, FLOT2, HNF4G, RASSF2, SLC16A1, SFRP4, FOXP1

Column: mmc5.xlsx-TotalGO-Unnamed_1182
Caption: Multimedia component 5
Genes (15): CD44, SMN1, PTHLH, PSAP, CARHSP1, PIAS3, MUC1, NEDD9, CDC7, THRB, CPEB1, PAK4, HLA-G, ROCK1, KLF6

Column: mmc5.xlsx-TotalGO-Unnamed_1183
Caption: Multimedia component 5
Genes (15): SMAD5, SMARCD1, FOXO1, FGFR1, PSIP1, ILK, THRB, ANAPC16, TNF, MAGEA2, POR, RBFOX2, MTPN, RUNX3, ZFP36

Column: mmc5.xlsx-TotalGO-Unnamed_1184
Caption: Multimedia component 5
Genes (14): ILK, CUL5, DAPK3, SPP1, TBXA2R, CASP8AP2, BACH1, CROT, NKX3-1, CCL5, ING4, CASR, TFAP2A, CCN1

Column: mmc5.xlsx-TotalGO-Unnamed_1185
Caption: Multimedia component 5
Genes (14): NRF1, ING4, SP7, CDC42, FOXC1, CDK1, ROBO1, NR1H3, POSTN, SNAI2, MAPK9, CDKN1C, PTMS, SATB1

Column: mmc5.xlsx-TotalGO-Unnamed_1186
Caption: Multimedia component 5
Genes (14): IRF9, MACC1, CPEB2, BDNF, SNAI2, YAP1, NFIB, PDHA1, BAG1, BCL2L11, ARFIP1, CPEB1, HMGA1, SOCS4

Column: mmc5.xlsx-TotalGO-Unnamed_1187
Caption: Multimedia component 5
Genes (14): PICALM, MT1M, IRF4, NEDD4L, RHOA, TFAM, LGALS9, IRF9, CLTC, STIM1, DNAJB11, OTUB1, MECP2, RBAK

Column: mmc5.xlsx-TotalGO-Unnamed_1188
Caption: Multimedia component 5
Genes (14): SCO2, NLN, UHRF1, CASP8AP2, MYO10, TMEM64, SMARCA4, IRF2, RBAK, GNA13, BRCA2, MORC3, CARD11, MFAP4

Column: mmc5.xlsx-TotalGO-Unnamed_1189
Caption: Multimedia component 5
Genes (14): MTAP, FKBP5, CSNK1A1, CARD11, CCR6, MYC, CCNF, BRMS1, PTBP3, FKBP1B, SATB2, ABCB1, SULT1A1, FBXO8

Column: mmc5.xlsx-TotalGO-Unnamed_1190
Caption: Multimedia component 5
Genes (13): SHC1, DEK, PDGFC, CDX2, ITIH5, GREM1, TICAM2, DRD1, NCOR2, NCAM1, CUL2, TSPAN14, MAPK8

Column: mmc5.xlsx-TotalGO-Unnamed_1191
Caption: Multimedia component 5
Genes (14): TIA1, EIF4G1, DEK, APOA5, SH3GL2, ITCH, IGFBP3, POMC, RAB18, TRPS1, CD151, UBTD2, DHFR, ACSL1

Column: mmc5.xlsx-TotalGO-Unnamed_1192
Caption: Multimedia component 5
Genes (14): RCAN1, MYD88, BNIP3L, EPHA5, SLC2A1, VEGFA, DND1, RDX, NFYC, CD151, KLHL5, CXCL12, PTK2B, PTTG1

Column: mmc5.xlsx-TotalGO-Unnamed_1193
Caption: Multimedia component 5
Genes (14): RABEP1, HELLS, ZFPM2, IRF7, NTF3, BMP7, SDC1, TLR7, SLC6A6, DEFB4B, YAP1, TGFBI, ERN1, PTK2B

Column: mmc5.xlsx-TotalGO-Unnamed_1194
Caption: Multimedia component 5
Genes (14): MED13, PTPRD, HPSE, ATG12, ZNF248, MCM3, PROS1, ZNF28, IRF7, SERPINB9, CLTC, MEPE, VIM, WEE1

Column: mmc5.xlsx-TotalGO-Unnamed_1195
Caption: Multimedia component 5
Genes (13): GPC3, RELA, NAV3, MYCBP, SMN1, E2F5, COX18, GLI3, E2F6, BRAP, BAP1, RAN, UHRF1

Column: mmc5.xlsx-TotalGO-Unnamed_1196
Caption: Multimedia component 5
Genes (14): HOXB3, NABP1, MED13, CDK8, SOD2, INPP4B, MYC, BCL6, PSIP1, YWHAZ, SOX5, MAP2K7, SOCS2, CIAPIN1

Column: mmc5.xlsx-TotalGO-Unnamed_1197
Caption: Multimedia component 5
Genes (14): BCL2, TNFAIP3, NKX3-1, ITGB1, VEGFC, CD44, NR1H4, REPIN1, EIF4E, LZTS1, NAV3, PAX6, CEMIP, RASSF8

Column: mmc5.xlsx-TotalGO-Unnamed_1198
Caption: Multimedia component 5
Genes (14): ZNFX1, CRIP2, SOCS6, TNF, ILF3, FHIT, BRD7, NR4A3, TCF4, NCAM1, FOXC1, APAF1, CD274, BMAL1

Column: mmc5.xlsx-TotalGO-Unnamed_1199
Caption: Multimedia component 5
Genes (14): JMY, ITCH, FGFRL1, PCGF2, NFIB, SMAD1, RAB23, CCN1, JAK2, MAP2K7, DOCK4, DNM1L, DMTF1, CARD10

Column: mmc5.xlsx-TotalGO-Unnamed_1200
Caption: Multimedia component 5
Genes (14): CPEB3, NAA10, ERBIN, PRKCD, IRF4, VGLL4, LSP1, NLK, SATB1, NUMB, EPHA5, FAF1, BCL2, GSTP1

Column: mmc5.xlsx-TotalGO-Unnamed_1201
Caption: Multimedia component 5
Genes (13): NDRG2, MRPS27, SDCBP2, ANP32A, PBRM1, BBC3, TNFSF11, HMGA1, KMT5A, RAB27A, NEFL, NLN, TCF4

Column: mmc5.xlsx-TotalGO-Unnamed_1202
Caption: Multimedia component 5
Genes (14): FGFRL1, DNAJA4, VSNL1, RHOA, ABL2, FKBP1B, ETV1, GRB10, ADAMTS9, TAX1BP1, MGST2, SOCS2, TNK2, AKT1

Column: mmc5.xlsx-TotalGO-Unnamed_1203
Caption: Multimedia component 5
Genes (14): GPNMB, GNA13, ESR1, DYRK1A, MAP3K14, GSTP1, GIT1, CDKN2A, SOX6, TNFAIP3, CDKN1A, CDX2, ITGB3, MTTP

Column: mmc5.xlsx-TotalGO-Unnamed_1204
Caption: Multimedia component 5
Genes (14): ESRRA, KSR1, NR4A3, SLC34A2, SATB2, MARF1, WWC1, SLC11A2, INPP5D, TNFSF11, IGFBP3, LDLR, BRCA1, PTPN9

Column: mmc5.xlsx-TotalGO-Unnamed_1205
Caption: Multimedia component 5
Genes (14): FURIN, ZEB2, CTNND1, PCGF2, TCL1A, PBX1, SHC1, WWP1, ONECUT2, RCAN1, GRB10, VLDLR, CYP19A1, FLOT2

Column: mmc5.xlsx-TotalGO-Unnamed_1206
Caption: Multimedia component 5
Genes (14): CPEB3, SDC1, TIA1, TMED7, PIK3R1, NCOA1, BTK, AIFM3, TRAF3, SOD3, RNF183, DYRK1A, PSAP, PKIA

Column: mmc5.xlsx-TotalGO-Unnamed_1207
Caption: Multimedia component 5
Genes (14): CD24, KSR1, RXRA, NEFL, MYD88, SMARCD1, PTPRD, POLD1, HNF4G, ST3GAL1, ABCC1, ELAVL1, SLC7A6, LCORL

Column: mmc5.xlsx-TotalGO-Unnamed_1208
Caption: Multimedia component 5
Genes (14): MGST2, DKK3, FSCN1, E2F6, MAP3K1, ERN1, HRAS, KLF6, NAIP, FOXP1, PPARA, DET1, SPP1, CTNND1

Column: mmc5.xlsx-TotalGO-Unnamed_1209
Caption: Multimedia component 5
Genes (14): CHD9, UBR5, POR, MUC1, PDE7A, MAP3K1, HERC4, MAP3K14, CDK8, CARHSP1, TRIM32, RBBP8, ARHGAP5, WEE1

Column: mmc5.xlsx-TotalGO-Unnamed_1210
Caption: Multimedia component 5
Genes (14): CASR, HDAC9, NFAT5, LATS2, THRB, BRAP, CCNE2, ROCK1, RBBP8, CDK1, PTPN9, MAGEA2, LZTS1, IL6

Column: mmc5.xlsx-TotalGO-Unnamed_1211
Caption: Multimedia component 5
Genes (13): ROCK1, PHLPP2, NABP1, FYRD1, RUNX3, PHF14, ILK, CD274, IFI27, BAG1, SOCS4, HDAC2, RAD51

Column: mmc5.xlsx-TotalGO-Unnamed_1212
Caption: Multimedia component 5
Genes (13): ING4, BACH1, SERPINB5, TFAM, SRGAP2, FURIN, RUNX3, FOXO3, LGALS9, VEZT, IKBKB, PAX6, JAK2

Column: mmc5.xlsx-TotalGO-Unnamed_1213
Caption: Multimedia component 5
Genes (13): TF, FGFR2, SIRPA, ILF3, MSLN, IFT38, SULT1A1, BACH1, MYO10, HSPA8, SNAI2, BTK, LSP1

Column: mmc5.xlsx-TotalGO-Unnamed_1214
Caption: Multimedia component 5
Genes (12): DOCK4, DAPK1, AQP4, IRF9, ICOSLG, CDC42, IL32, STMN1, MAPK8, SDCBP2, CSNK1A1, RASSF5

Column: mmc5.xlsx-TotalGO-Unnamed_1215
Caption: Multimedia component 5
Genes (12): MCC, YES1, MACC1, CDK3, VGLL4, RBAK, TNK2, CKAP5, CD24, TRPS1, PDGFC, TRIM71

Column: mmc5.xlsx-TotalGO-Unnamed_1216
Caption: Multimedia component 5
Genes (12): GPNMB, ALK, SAPCD2, BBC3, FOXP1, TXNIP, ACSL1, RGS5, NEDD4L, SFRP4, CARD11, CXCL12

Column: mmc5.xlsx-TotalGO-Unnamed_1217
Caption: Multimedia component 5
Genes (12): ETV1, MPRIP, CD8A, OTUD7B, HLA-G, CCNF, MUC1, SLC34A2, LOXL2, CREBZF, DEFB4B, MORC3

Column: mmc5.xlsx-TotalGO-Unnamed_1218
Caption: Multimedia component 5
Genes (12): VLDLR, ZNF248, ESR1, FLI1, MAGEA2, KDM3A, ITIH5, CCR6, RBFOX2, RNF43, ATG12, RYR3

Column: mmc5.xlsx-TotalGO-Unnamed_1219
Caption: Multimedia component 5
Genes (11): SOD3, GLI3, IKBKE, DEK, NCOR2, SETD2, COX18, INPP5D, TRAF6, FANCA, CROT

Column: mmc5.xlsx-TotalGO-Unnamed_1220
Caption: Multimedia component 5
Genes (11): SMAD1, CDKN1C, SERPINH1, PBX1, IER2, CD151, YWHAZ, TET3, IGF2BP2, POMC, PKP4

Column: mmc5.xlsx-TotalGO-Unnamed_1221
Caption: Multimedia component 5
Genes (10): ERBIN, PTK2B, BDNF, LCORL, CXCR4, CDC27, ITGB1, RDX, MYADM, TMED7

Column: mmc5.xlsx-TotalGO-Unnamed_1222
Caption: Multimedia component 5
Genes (11): MRPS27, POLD1, DACT3, ZFPM2, LDHB, FSCN1, ITGA6, DICER1, IRF7, DNAJB11, PAK4

Column: mmc5.xlsx-TotalGO-Unnamed_1223
Caption: Multimedia component 5
Genes (12): ZFP36, TBC1D14, ATG4B, MYCBP, MTTP, HRAS, HPSE, FZD3, ERCC2, TMEM64, ZNFX1, ARHGAP5

Column: mmc5.xlsx-TotalGO-Unnamed_1224
Caption: Multimedia component 5
Genes (12): ZNF83, LATS2, PTBP3, LRRFIP1, RAB1A, HPSE, HIF1A, JMY, TRIM32, RELA, WWC1, MED13

Column: mmc5.xlsx-TotalGO-Unnamed_1225
Caption: Multimedia component 5
Genes (12): BCL6, ATG16L1, ABCB9, WWP1, IFITM5, CREB1, HDAC9, NAV3, TICAM2, RELA, FAF1, MAGEA3

Column: mmc5.xlsx-TotalGO-Unnamed_1226
Caption: Multimedia component 5
Genes (12): SOCS6, EIF4G1, PPM1K, PSMD9, RAD51, BCL6, AKT2, BMAL1, PIK3R1, FYRD1, RAB27A, CHEK1

Column: mmc5.xlsx-TotalGO-Unnamed_1227
Caption: Multimedia component 5
Genes (12): TAX1BP1, CARD10, ELOVL1, GRM4, ST3GAL1, VEZT, SLC2A1, RASSF8, MAP2K7, PAX3, TCF12, SERPINB5

Column: mmc5.xlsx-TotalGO-Unnamed_1228
Caption: Multimedia component 5
Genes (12): BMAL1, PTHLH, SOX6, TGFBI, NLK, FGFR2, BCL2, MSLN, XRCC5, NPNT, NAIP, NR1H3

Column: mmc5.xlsx-TotalGO-Unnamed_1229
Caption: Multimedia component 5
Genes (12): CPEB1, ZNF493, AQP4, CARD10, UBR5, KMT5A, SMAD5, MARF1, MEPE, TCF4, STMN1, IDH1

Column: mmc5.xlsx-TotalGO-Unnamed_1230
Caption: Multimedia component 5
Genes (12): CCNE2, ACVR1B, CDK3, BAP1, CYP19A1, BCAR1, VSNL1, TRIM71, GPS1, NLK, FGFRL1, ANAPC16

Column: mmc5.xlsx-TotalGO-Unnamed_1231
Caption: Multimedia component 5
Genes (12): PKIA, KMT5A, OSBPL6, MYBL1, STIM1, JAK3, HOXB3, ALK, SFRP4, GSTP1, FBXO11, DAPK3

Column: mmc5.xlsx-TotalGO-Unnamed_1232
Caption: Multimedia component 5
Genes (12): IGF2, HLA-G, MARCKS, TNFSF11, REPIN1, CDKN1A, CIT, LOXL2, VSNL1, HDAC2, HNF4G, SP7

Column: mmc5.xlsx-TotalGO-Unnamed_1233
Caption: Multimedia component 5
Genes (12): CARHSP1, ESRRA, CYLD, HNRNPA3, CASP8AP2, FHIT, RBFOX2, IKBKB, CDKN1A, RYR3, GRB10, CPEB2

Column: mmc5.xlsx-TotalGO-Unnamed_1234
Caption: Multimedia component 5
Genes (12): RAB23, RAB18, TCL1A, ESRRA, HSPA8, CROT, GRB2, FANCA, OTUB1, TRAPPC2, DYRK1A, GATM

Column: mmc5.xlsx-TotalGO-Unnamed_1235
Caption: Multimedia component 5
Genes (12): CKAP5, NCOA1, THRB, CDC7, NAA10, KSR1, CDKN1C, PTMS, SCO2, PKP4, ETS1, TCL1A

Column: mmc5.xlsx-TotalGO-Unnamed_1236
Caption: Multimedia component 5
Genes (12): ELAVL1, FGFR1, FKBP5, PRKAR1A, YAP1, KDM2A, ANP32A, ILK, NCOA1, MYADM, BDNF, CTNND1

Column: mmc5.xlsx-TotalGO-Unnamed_1237
Caption: Multimedia component 5
Genes (12): CUL2, TBXA2R, PPARA, ADAMTS9, PDCD10, EMSY, ELAVL1, CLTC, DACT3, ING4, DNAJB11, ABCC1

Column: mmc5.xlsx-TotalGO-Unnamed_1238
Caption: Multimedia component 5
Genes (12): SNAI2, KIF26B, MAPK9, ERCC2, PPARA, MAP3K1, SLC33A1, TMEM64, UHRF1, CREBZF, CDKN2A, APOA5

Column: mmc5.xlsx-TotalGO-Unnamed_1239
Caption: Multimedia component 5
Genes (12): ARFIP1, KIF26B, FLI1, PDE7A, PTBP3, MYC, LRRFIP1, RBBP8, LDHA, BRCA1, TDG, IRF9

Column: mmc5.xlsx-TotalGO-Unnamed_1240
Caption: Multimedia component 5
Genes (12): ROCK1, IL6, TICAM2, MECP2, NCAM1, PIAS3, ONECUT2, ATG16L1, PDE7A, TRAF6, RBAK, DND1

Column: mmc5.xlsx-TotalGO-Unnamed_1241
Caption: Multimedia component 5
Genes (12): SMARCA4, CARD11, AKT2, RUNX3, EIF4G1, ITCH, PHF14, MTPN, RNF183, RABEP1, H2AX, IL6

Column: mmc5.xlsx-TotalGO-Unnamed_1242
Caption: Multimedia component 5
Genes (12): CCNF, SLC2A1, CUL5, BACH1, CXCR6, FOXO3, SERPINH1, PAX3, PHF14, EPHA5, VIM, RXRA

Column: mmc5.xlsx-TotalGO-Unnamed_1243
Caption: Multimedia component 5
Genes (12): CDC27, MCM3, CDC42, TF, DEK, TGFBI, FOXO3, NRF1, XRCC5, RAN, BRMS1, KLF6

Column: mmc5.xlsx-TotalGO-Unnamed_1244
Caption: Multimedia component 5
Genes (11): MACC1, TF, POR, SOD2, ZNF493, TSPAN14, DAPK1, MEPE, CCNJ, CD151, BCL2L11

Column: mmc5.xlsx-TotalGO-Unnamed_1245
Caption: Multimedia component 5
Genes (12): PICALM, CD8A, DICER1, TNFAIP3, DAPK1, APAF1, GPS1, CASR, PTK2B, NEDD4L, BAP1, DHFR

Column: mmc5.xlsx-TotalGO-Unnamed_1246
Caption: Multimedia component 5
Genes (12): MAP3K12, SPRY1, IRF7, MCC, MORC3, ZNF611, KDM3A, IRF2, NFYC, OSBPL6, HOXB3, BAG1

Column: mmc5.xlsx-TotalGO-Unnamed_1247
Caption: Multimedia component 5
Genes (12): TFAM, CIT, HMGA2, DNM1L, KCMF1, NTF3, REPIN1, CCR6, FBXO8, MYCBP, SAPCD2, TBC1D2

Column: mmc5.xlsx-TotalGO-Unnamed_1248
Caption: Multimedia component 5
Genes (12): ZNF28, CD8A, SETD2, MED13, MYO10, TWF1, HNRNPA3, HIF1A, NCOR2, DRD1, NR4A3, FHIT

Column: mmc5.xlsx-TotalGO-Unnamed_1249
Caption: Multimedia component 5
Genes (12): PTTG1, TET3, GRB2, POMC, MAP3K9, NOVA1, RAB23, KDM3A, CEP83, CSNK1A1, IL34, PCGF2
